Gene lists read by software from the paper's tables and supplementary files (Rummagene). Names were converted to human gene symbols, whatever the organism studied; row order is not kept.

Genes (5): C4A, C2, C5, C6, C3
Column: srep00447.nxml--Combination_type
Caption: ****  Choice combinations: C1-6 are combinations assayed during the two-way choice experiment. Each combination had two types of females differing with respect to their age (young/old) and/or nutritional status (high/low Yeasted): Young High Yeasted (Y/HY), Young Low Yeasted (Y/LY), Old High Yeasted (O/HY) and Old Low Yeasted (O/LY). Based on fitness measurement these females are categorized as higher-fitness female and lower-fitness female in each combination typeC1C2C3C4C5C6

Paper: PMC3370331
